Paper: PMC8785214
Gene lists read by software from the paper's tables and supplementary files (Rummagene). Names were converted to human gene symbols, whatever the organism studied; row order is not kept.

Column: v1.xml-Table_2-Gene
Genes (5): COL10A1 SOX9 COL2A1 MMP13 COL1A1
